Paper: PMC5032652
Gene lists read by software from the paper's tables and supplementary files (Rummagene). Names were converted to human gene symbols, whatever the organism studied; row order is not kept.

Column: v1.xml-Table_1-Gene
Genes (6): SF3B1, GNAQ, PLCB4, CYSLTR2, EIF1AX, GNA11
